Paper: PMC10908151
Source: Rummagene, which extracts columns of genes from supplementary tables. Genes are given as human symbols even where the study used another organism, and not in the table's order.

Column: 40164_2024_Article_493.nxml-Table_2-Target
Genes (11): AXL CD276 EGFR ERBB2 ERBB3 MET ROR2 SLC34A2 SLC39A6 TACSTD2 TF

Column: 40164_2024_Article_493.nxml-Table_6-Target
Genes (17): ALCAM AXL CD19 CD276 CEACAM5 DLL3 EGFR ERBB2 ERBB3 GPNMB LY6E MSLN NCAM1 PTK7 SLC34A2 TF TPBG
